Paper: PMC5059910
Gene lists read by software from the paper's tables and supplementary files (Rummagene). Names were converted to human gene symbols, whatever the organism studied; row order is not kept.

Column: 12864_2016_3148_MOESM1_ESM.xlsx-Sheet1-Unnamed_4
Genes (12): AQP1, AR, BSG, CASP4, CD44, COX5A, ELANE, ERMAP, KY, MCAT, NDP, WHRN
